Paper: PMC9796420
Gene lists read by software from the paper's tables and supplementary files (Rummagene). Names were converted to human gene symbols, whatever the organism studied; row order is not kept.

Column: GCC-61-720-s003.xlsx-Supplementary_Table_4-Unnamed_4
Caption: of Silesia (KNW/0022/KB1/145/I/11/12). The clinical characteristics of the T‐ALL patients are shown in Table **S1**  TABLE S1 Clinical characteristics of T‐ALL patients. TABLE S2. The list of primers and oligonucleotides used in this study. TABLE S3. The list of transcripts identified in RNA‐seq data of DND‐41 cell line upon transduction with miRZip scrambled control vector or miR‐363‐3p inhibition vector in three biological replicates. LogFC ‐ logarithmic fold change upon miR‐363‐3p overexpression versus control. Pval—p value. Padj—adjusted p value (after multiple testing correction). DEG—differentially expressed gene (0—no significant difference, 1—significantly overexpressed; −1—significantly underexpressed). TABLE S4. The list of proteins identified in mass spectrometry data of DND‐41 cell line upon transduction with miRZip scrambled control vector or miR‐363‐3p inhibition vector in five biological replicates. TABLE S5. Overrepresentation analysis of genes differentially expressed in RNA‐seq upon miR‐363‐3p inhibition compared to control in DND‐41 cell line (listed in TABLE S3) in biological pathways/processes. Padj—adjusted p value (after multiple testing correction). TABLE S6. Overrepresentation analysis of genes encoding proteins differentially expressed in mass spectrometry upon miR‐363‐3p inhibition compared to control in DND‐41 cell line (listed in TABLE S4) in biological pathways/processes. Padj—adjusted p value (after multiple testing correction)  Click here for additional data file
Genes (1393): AACS AAK1 AARS1 ABAT ABCD4 ABCF1 ABHD11 ABHD14B ABL2 ABRAXAS1 ACACA ACAD8 ACAD9 ACADM ACADVL ACLY ACOT8 ACP1 ACSF2 ACSL4 ACSL5 ACSS1 ACTA1 ACTB ACTN1 ACTR1A ACY1 ACYP1 ACYP2 ADI1 ADPRS AFG2A AGA AGL AGO1 AGO2 AGO3 AHCYL1 AIFM1 AIP AK3 AKAP1 AKAP11 AKAP5 AKR1B1 AKT2 AKT3 ALDH1B1 ALDH5A1 AMPD2 ANAPC7 ANKRD13A ANKRD40 ANKRD44 ANXA1 ANXA2 AP1B1 AP1S1 AP1S2 AP3B1 AP3S1 APBB1IP APEH APMAP APOBEC3C APOL2 APOL3 ARB2A ARF5 ARFRP1 ARHGAP1 ARHGAP11A ARHGAP35 ARHGAP4 ARHGAP45 ARHGAP5 ARHGAP9 ARHGDIA ARHGEF2 ARHGEF7 ARID1B ARID3A ARID3B ARL6 ARL6IP5 ARPC5L ARPP19 ARPP21 ARRB1 ARSA ARSB ASAH1 ASF1B ASPSCR1 ATAD1 ATAD3A ATAD5 ATE1 ATG16L1 ATG2B ATG5 ATIC ATL1 ATL3 ATM ATP1A3 ATP1B1 ATP2B4 ATP6V1A ATP6V1B2 ATP6V1H ATP7A ATP8B2 ATRX ATXN3 AVL9 BABAM2 BACH1 BAG2 BAG3 BAG5 BAX BAZ1B BCAP29 BCAP31 BCAS3 BCAT1 BCL11A BCL11B BCL2L1 BDH2 BET1L BICD2 BIN2 BKGD BLMH BLVRA BMI1 BNIP1 BOLA1 BPNT1 BPTF BRCA2 BRCC3 BRD3 BRD9 BRIP1 BROX BTD BUD13 BYSL C17orf75 C18orf32 C1D C2CD5 C8orf33 C9orf40 CABIN1 CADM4 CALCOCO1 CALCOCO2 CAMK1D CAMK2D CAMK4 CAMLG CAMSAP1 CAND2 CANX CAPN7 CARD16 CARD8 CARMIL2 CARS1 CASK CASP1 CASP4 CASP6 CASP8 CASTOR1 CBFB CBX8 CCAR2 CCDC82 CCDC88A CCM2 CCNH CCT6B CCT8 CD109 CD1A CD1B CD1E CD2 CD247 CD2AP CD38 CD3D CD3G CD69 CD7 CD79A CD96 CD99 CDC27 CDC37 CDC40 CDC45 CDCA2 CDCA5 CDH2 CDK5RAP1 CDK9 CDKN1B CELF2 CENPI CENPP CENPQ CEP55 CEP78 CERT1 CFAP410 CHD2 CHD3 CHEK2 CHERP CHFR CHMP1B CHMP2B CHMP6 CHMP7 CHN1 CHORDC1 CHST11 CINP CISD2 CISH CKAP2L CKAP4 CLCC1 CLGN CLIC1 CLIC4 CLN5 CLTA CNDP2 CNOT12 CNPY3 CNST COASY COPS3 COPS6 COPS7A CORO1B COX20 COX4I1 COX5B COX6B1 COX7A2 COX7A2L COX7C COXFA4 CPNE1 CPNE3 CPSF2 CPSF3 CPT2 CRACR2A CRAMP1 CRELD1 CRK CRTAP CRTC2 CRYZ CSE1L CSK CTH CTIF CTNNB1 CTNND1 CTPS1 CTPS2 CTSA CTSC CTTN CTU2 CUL1 CUL4A CWC22 CWF19L1 CXCR4 CYB5R4 CYBC1 CYLD CYRIB DAP3 DARS1 DBN1 DCAF1 DCAF16 DCPH1 DCPS DCTD DCTN4 DCUN1D4 DDAH2 DDHD1 DDI2 DDX39A DECR1 DENND1B DENND4C DESI2 DGKH DGLUCY DHCR24 DHFR DHTKD1 DHX16 DHX36 DHX9 DIABLO DICER1 DIP2B DIPK2A DIS3L DIS3L2 DLGAP4 DNAAF5 DNAJB11 DNAJC10 DNAJC12 DNAJC3 DNAJC5 DNAJC7 DNASE2 DNMBP DNTT DNTTIP1 DOCK10 DOCK11 DOCK8 DPCD DPM1 DPM3 DPP3 DPP7 DYNC1H1 DYNC1I2 DYNC1LI1 DYNC1LI2 DYNC2I2 DYNLRB1 DYNLT1 DYNLT3 EARS2 ECHS1 ECSIT ECT2 EFHD2 EFR3A EHD4 EIF2AK4 EIF2B3 EIF2B4 EIF2B5 EIF2S1 EIF2S2 EIF2S3 EIF3B EIF3G EIF3I EIF4A2 EIF4G1 EIF6 ELAC1 ELL ELMOD2 ELP4 ELP5 ELP6 EMC1 EMC10 EMC3 EMD ENAH ENOPH1 ENOSF1 EPB41 EPM2AIP1 EPRS1 EPS15 ERAP1 ERCC5 ERCC6L ERGIC1 ERGIC2 ERGIC3 ERO1A ERP29 ETF1 ETFB ETS1 ETV6 EVI2B EVI5L EXO1 EXOSC1 EXOSC10 EXOSC2 EXOSC3 EXOSC4 EXOSC6 EXOSC7 EXOSC8 EXOSC9 EXTL3 FADS1 FAF2 FAHD1 FAM114A2 FAM117A FAM120A FAM169A FAM234A FAM241A FAM91A1 FBXL17 FBXW9 FDPS FDXR FEN1 FERMT3 FERRY3 FH FIBP FKBP1A FKBP2 FKBP4 FKBP5 FKBP7 FLII FLNA FLNC FNBP1 FNDC3A FNTB FOXK1 FOXRED1 FPGS FRA10AC1 FRMD4A FTO G6PD GAA GAB2 GADD45GIP1 GALE GALK2 GALT GAN GANAB GART GATD1 GBP1 GBP5 GCLM GDAP1 GDI2 GFM1 GFM2 GGH GGT7 GHDC GIGYF2 GIMAP5 GIMAP6 GIMAP7 GIPC1 GLA GLCCI1 GLG1 GLRX GLS GLYR1 GMDS GMFG GMIP GMPR2 GNAO1 GNAQ GNG2 GNL1 GNPDA1 GOLGA2 GOLGA4 GOLGA5 GOLM2 GON4L GORAB GOT1 GPATCH1 GPD2 GPHN GPN3 GPS1 GPX4 GPX7 GRAMD4 GRAP2 GRB2 GRK2 GRK3 GRK5 GSDME GSR GSTM2 GTF2A2 GTF2B GTF3C5 GUSB GYS1 H1-5 HABP2 HACE1 HACL1 HARS1 HAUS4 HAUS6 HAUS7 HCCS HCFC1 HCLS1 HDAC1 HDAC10 HDAC2 HDAC4 HDAC6 HDGFL3 HELZ HEXA HEXB HIF1AN HIKESHI HINT1 HIP1R HIVEP3 HK1 HLA-A HLA-B HLA-C HLA-G HLCS HM13 HMG20B HMGA1 HMGCS1 HMGN5 HNRNPUL2 HOMER1 HP1BP3 HPS5 HSD17B10 HSD17B11 HSD17B4 HSD17B8 HSPA4 HVCN1 HYI HYOU1 ICAM3 IDH1 IDI1 IFI16 IFI35 IFIT5 IFITM1 IFT74 IFT81 IGF2R IGFBP2 IGLL1 IKBKB IKZF4 IL1RAP IL32 IL7R IMPA1 IMPDH1 INF2 ING2 INPP4B INPP5D INPPL1 INTS10 IRAK4 IRF2BP2 IRS1 ISOC1 IST1 ITGA1 ITGA4 ITGA5 ITGAL ITGB1BP1 ITPR1 IVNS1ABP JPH1 JPT1 JUND KAT2A KAT6A KDM2A KDM6A KEAP1 KHNYN KIDINS220 KIF2A KIF3A KIF3B KIF5B KIFAP3 KIFBP KLC2 KMT2A KMT2D KNL1 KPNA2 KPNA3 KPNA6 KRIT1 KTN1 LACTB2 LARS1 LAT LCK LCMT2 LCP1 LCP2 LDLR LEF1 LENG1 LGALS8 LGMN LIN28B LIPA LIX1L LMAN2L LMBRD1 LMNB1 LNPEP LONP1 LRBA LRCH4 LRIF1 LRRC1 LRRC20 LRRC38 LRRC57 LRRFIP1 LSAMP LSM11 LSM4 LSP1 LSS LTA4H LYSMD3 LZTS1 MACF1 MAD2L1 MAFG MAFK MAGED2 MAN1A1 MANF MAP1A MAP2K7 MAP4K4 MAP7D3 MAPK3 MAPK8 MAPKAPK3 MASTL MAT2A MATR3 MBP MBTD1 MCM2 MCM5 MCM7 MDC1 MDH2 ME2 MED21 MED24 MEPCE MESD METAP2 METTL26 METTL3 MFSD6 MGA MGMT MIA2 MIA3 MICAL3 MICALL1 MICOS13 MIER3 MIS18A MKI67 MKRN3 MLEC MLLT3 MMAB MMP24OS MNT MOB1B MOCS2 MOGS MOV10 MPHOSPH6 MPP1 MPRIP MPZL1 MRPL45 MRPS10 MRRF MRTFA MSH2 MSH6 MSL3 MSTO1 MTA2 MTHFD1 MTHFD1L MTHFD2 MTHFR MTIF2 MTMR14 MTREX MVB12A MVB12B MVD MX2 MYCBP2 MYDGF MYEF2 MYH10 MYO1B MYO1G MZB1 NAA25 NAE1 NAGA NAP1L4 NAPG NARS1 NAT1 NBEA NBR1 NCAPD3 NCAPG2 NCAPH2 NCBP3 NCOA1 NCOA6 NCOR1 NCOR2 NDE1 NDFIP1 NDUFA13 NDUFAF1 NDUFAF2 NDUFAF4 NDUFB3 NDUFC2 NECAP2 NEDD1 NEK7 NELFA NEMP1 NET1 NFIC NFKB1 NFKB2 NFKBIA NFKBIB NGRN NHEJ1 NHERF1 NHP2 NKAP NLE1 NLN NME1 NMI NMRAL1 NOL8 NOMO1 NOTCH1 NPEPL1 NPTN NR3C1 NRBF2 NRBP1 NSF NSMCE1 NSMCE2 NSMCE3 NSMCE4A NTMT1 NUB1 NUBP1 NUDCD2 NUDT19 NUDT2 NUDT5 NUDT8 NUP107 NUP155 NUP37 NUP88 NXF1 NXNL1 OAS2 OBSL1 ODR4 OGA OGDH OPTN OSM OSTF1 OTUB1 OTUD6B OXSR1 P4HTM PA2G4 PABIR1 PABIR2 PACSIN2 PAFAH1B1 PAFAH2 PAIP1 PALB2 PALM2AKAP2 PANK1 PAPSS1 PARD3 PARP9 PAXX PBK PC PCBD1 PCBD2 PCCA PCM1 PCYOX1 PCYT1A PCYT2 PDCL3 PDE6D PDHB PDHX PDIA3 PDIA4 PDIA6 PDK3 PDLIM5 PDP1 PDPR PDXDC1 PECAM1 PELI2 PEPD PEX5L PFKM PFN2 PGD PGGT1B PGM1 PGM2L1 PGM3 PHAX PHF10 PHF2 PHGDH PHKA2 PHYKPL PIAS2 PIGBOS1 PIGK PIK3C2B PIK3C3 PIK3CD PIK3CG PIK3R1 PIK3R4 PIP4K2A PIP4K2C PITPNA PITPNC1 PITRM1 PKM PKN1 PLBD2 PLCB1 PLCB2 PLEKHD1 PLIN3 PLPBP PM20D2 PNMA2 PNP PNPO PODXL POFUT1 POGLUT1 POGLUT3 POLD4 POLDIP3 POLL POLR3G POMK POR POU2F1 PPA2 PPFIBP1 PPIB PPID PPIH PPIP5K2 PPM1F PPP1R7 PPP3CA PPP3CC PPP4R2 PPT1 PPWD1 PRDX1 PRDX2 PRDX5 PREB PREP PRKAA1 PRKACB PRKAR1A PRKAR2B PRKCQ PRMT6 PRNP PRPF40B PRPS1 PRPS2 PRXL2A PSD4 PSIP1 PSMB10 PSMB6 PSMB7 PSMD1 PSMD12 PSMD9 PSME1 PSME2 PSPH PTBP2 PTCD3 PTGES2 PTK2B PTMS PTPN7 PTPN9 PTPRC PUDP PUM1 PXN PYCARD PYGB PYM1 QNG1 QSOX2 R3HDM4 RAB10 RAB11FIP1 RAB18 RAB1A RAB3D RAB4B RAB6A RABGAP1 RABGAP1L RABL3 RAC3 RAD17 RAD50 RAG1 RALGAPB RAN RANBP2 RANGAP1 RAP2A RAPGEF6 RARS1 RASA1 RASA2 RASA3 RASAL3 RASSF2 RBKS RBM22 RBM27 RBMX2 RCC2 RCN1 RDH10 RDX REEP5 REPIN1 REPS1 RER1 RERE REXO2 RFC1 RFC5 RGPD1 RGS19 RGS3 RIPOR2 RMDN1 RMI1 RNASET2 RNF113A RNF149 RNF167 RNF168 RNF170 RNF185 RNMT RNPEP RORB RPL26L1 RPL8 RPN1 RPRD2 RPS29 RPS6KA1 RPS6KB2 RPUSD3 RRAS2 RTCA RTCB RTF1 RTN3 RTRAF RUFY1 RUFY3 RUNX3 S100A11 SAFB2 SAMD9L SASS6 SATB1 SBDS SCAI SCAMP1 SCAMP3 SCARB2 SCCPDH SCP2 SCPEP1 SCRIB SCYL3 SDAD1 SDCBP SDF4 SDHAF4 SEC11C SEC14L2 SEC16A SEC23IP SEC24A SEC63 SEL1L SELENOF SELENOH SELENOS SEPTIN8 SERPINB1 SERPINB2 SERPINB8 SERPINH1 SET SETD2 SETD7 SETDB1 SFT2D3 SFXN1 SGTB SH2D1A SH3BP1 SH3BP5 SH3KBP1 SHMT2 SIL1 SINHCAF SIPA1 SKA1 SLBP SLC25A10 SLC25A12 SLC25A20 SLC25A22 SLC25A46 SLC29A1 SLC30A7 SLC39A7 SLC4A4 SLC7A5 SLFN5 SLU7 SMAP2 SMARCA5 SMC5 SMC6 SMIM8 SMURF2 SMYD3 SNAPC4 SND1 SNRNP27 SNRPF SNUPN SNX12 SNX15 SNX18 SNX2 SNX20 SNX27 SNX6 SOCS2 SOD2 SORD SORL1 SORT1 SOS1 SP2 SPAG9 SPC24 SPCS3 SPDL1 SPG7 SPIN4 SPN SPOUT1 SPTAN1 SPTBN1 SRFBP1 SRM SRP14 SRP68 SRPK2 SRPRA SRPRB SRR SRRM1 SRRM2 SRSF9 SSNA1 SSR4 STARD3 STARD3NL STAU2 STIP1 STK26 STK3 STK35 STRN3 STRN4 STX12 STX16 STX17 STX2 STX3 STYX SUCLA2 SUPT6H SURF1 SVIP SYAP1 SYMPK SYNGR1 SYNGR2 SYNJ2BP TAF7 TAOK1 TAP1 TAP2 TAPBP TARBP1 TARS1 TATDN2 TAX1BP3 TBC1D10A TBC1D10B TBC1D13 TBC1D9B TBCB TBL1XR1 TBL1Y TCEAL3 TCF7 TDP2 TDRD3 TFAM TFRC TGS1 THEMIS THG1L THNSL1 THUMPD1 THYN1 TIMM44 TIPE2 TKFC TKT TLE3 TLE5 TLX3 TMED1 TMED10 TMED2 TMED4 TMED5 TMED9 TMEM115 TMEM65 TMEM70 TMEM87A TMUB2 TMX1 TNFAIP3 TNFRSF8 TNIP1 TNRC6B TOLLIP TOM1 TOM1L2 TOP3A TOPBP1 TPP1 TPRN TRAF2 TRAPPC8 TRERF1 TRIM21 TRIM24 TRIM65 TRIP10 TRIP11 TRMT13 TRMT5 TRMT6 TRNT1 TSEN2 TSG101 TSHZ3 TSLIG3B TSN TTC19 TTC39C TTC9C TUBA4A TUBB4B TUFM TUSC2 TUT4 TWF2 TXN TXNRD1 UAP1 UBA3 UBA5 UBA6 UBA7 UBAC1 UBASH3B UBE2E1 UBE2E2 UBE2J1 UBE2Q1 UBE2R2 UBE4B UBFD1 UBLCP1 UBQLN1 UBQLN2 UBR7 UFC1 UFM1 UFSP2 UGGT1 UNC45A UQCC1 URB2 URM1 UROS USO1 USP10 USP11 USP13 USP15 USP28 USP40 USP8 UTP14C UXS1 VAMP2 VAPA VAT1 VAV3 VCL VCP VIM VLDLR VPS13C VPS16 VPS26C VPS28 VPS36 VPS37B VPS41 VPS45 VPS50 VSIR VTA1 WARS1 WARS2 WBP11 WBP4 WDR1 WDR4 WDR44 WDR45 WDR5 WDR59 WRNIP1 WWP2 XIAP XPO7 XPOT XRCC4 XRCC5 XRCC6 XRN1 YARS1 YBX3 YDJC YIPF5 YJU2 YJU2B YKT6 YTHDC2 YTHDF1 YWHAG YWHAH ZBED1 ZBTB21 ZC3HAV1L ZC3HC1 ZC4H2 ZCCHC7 ZEB1 ZFP1 ZGPAT ZHX2 ZKSCAN1 ZKSCAN8 ZMIZ2 ZMYND8 ZNF124 ZNF318 ZNF346 ZNF438 ZNF451 ZNF462 ZNF512 ZNF598 ZNF609 ZNF668 ZNF688 ZNF800 ZNF830 ZZEF1

Column: GCC-61-720-s003.xlsx-Supplementary_Table_4-Unnamed_5
Genes (1391): AACS AAK1 AARS1 ABAT ABCD4 ABCF1 ABHD11 ABHD14B ABL2 ABRAXAS1 ACACA ACAD8 ACAD9 ACADM ACADVL ACLY ACOT8 ACP1 ACSF2 ACSL4 ACSL5 ACSS1 ACTA1 ACTG1 ACTN1 ACTR1A ACY1 ACYP1 ACYP2 ADGRE5 ADI1 ADPRS AFG2A AGA AGL AGO1 AGO2 AGO3 AHCYL1 AIFM1 AIP AK3 AKAP1 AKAP11 AKAP5 AKR1B1 AKT2 AKT3 ALDH1B1 ALDH5A1 AMD1 AMPD2 ANAPC7 ANKRD13A ANKRD40 ANKRD44 ANXA1 ANXA2 AP1B1 AP1S1 AP1S2 AP3B1 AP3S1 APBB1IP APEH APMAP APOBEC3C APOL2 APOL3 ARB2A ARF5 ARFRP1 ARHGAP11A ARHGAP19 ARHGAP35 ARHGAP4 ARHGAP45 ARHGAP5 ARHGAP9 ARHGDIA ARHGEF2 ARHGEF7 ARID1B ARID3A ARID3B ARL6 ARL6IP5 ARPC5L ARPP19 ARPP21 ARRB1 ARSA ARSB ASAH1 ASF1B ASPSCR1 ATAD1 ATAD3A ATAD5 ATE1 ATG16L1 ATG2B ATG5 ATIC ATL1 ATL3 ATM ATP1A3 ATP1B1 ATP2B4 ATP6V1A ATP6V1B2 ATP6V1H ATP7A ATP8B2 ATRX ATXN3 AVL9 BABAM2 BACH1 BAG2 BAG3 BAG5 BAX BAZ1B BCAP29 BCAP31 BCAS3 BCAT1 BCL11A BCL11B BCL2L1 BDH2 BET1L BICD2 BIN2 BKGD BLMH BLVRA BMI1 BNIP1 BOLA1 BPNT1 BPTF BRCA2 BRCC3 BRD3 BRD9 BRIP1 BROX BTD BUD13 BYSL C12orf75 C17orf75 C18orf32 C1D C2CD5 C8orf33 C9orf40 CABIN1 CADM4 CALCOCO1 CALCOCO2 CAMK1D CAMK2D CAMK4 CAMLG CAMSAP1 CAND2 CANX CAPN7 CARD16 CARD8 CARMIL2 CARS1 CASK CASP1 CASP4 CASP6 CASP8 CASTOR1 CBFB CBX8 CCAR2 CCDC82 CCDC88A CCM2 CCNH CCT6B CCT8 CD109 CD1A CD1B CD1E CD2 CD247 CD2AP CD38 CD3D CD3G CD69 CD7 CD79A CD96 CD99 CDC27 CDC37 CDC40 CDC45 CDCA2 CDCA5 CDH2 CDK5RAP1 CDK9 CDKN1B CELF2 CENPI CENPP CENPQ CENPS-CORT CEP55 CEP78 CERT1 CFAP410 CHD2 CHD3 CHEK2 CHERP CHFR CHMP1B CHMP2B CHMP6 CHMP7 CHORDC1 CHST11 CINP CISD2 CISH CKAP2L CKAP4 CLCC1 CLGN CLIC1 CLIC4 CLN5 CLTA CNDP2 CNOT12 CNPY3 CNST COASY COPS3 COPS6 COPS7A CORO1B COX20 COX4I1 COX5B COX6B1 COX7A2 COX7A2L COX7C COXFA4 CPNE1 CPNE3 CPSF2 CPSF3 CPT2 CRACR2A CRAMP1 CRELD1 CRK CRTAP CRTC2 CRYZ CSE1L CSK CTH CTIF CTNNB1 CTNND1 CTPS1 CTPS2 CTSA CTSC CTTN CTU2 CUL1 CUL4A CWC22 CWF19L1 CXCR4 CYB5R4 CYBC1 CYLD CYRIB DAP3 DARS1 DBN1 DCAF1 DCAF16 DCPH1 DCPS DCTD DCTN4 DCUN1D4 DDAH2 DDHD1 DDI2 DDX39A DECR1 DENND1B DENND4C DESI2 DGKH DGLUCY DHCR24 DHFR DHTKD1 DHX16 DHX9 DIABLO DICER1 DIP2B DIPK2A DIS3L DIS3L2 DLGAP4 DNAAF5 DNAJB11 DNAJC10 DNAJC12 DNAJC3 DNAJC5 DNAJC7 DNASE2 DNMBP DNTT DNTTIP1 DOCK10 DOCK11 DOCK8 DPCD DPM1 DPM3 DPP3 DPP7 DYNC1H1 DYNC1I2 DYNC1LI1 DYNC1LI2 DYNC2I2 DYNLRB1 DYNLT1 DYNLT3 EARS2 ECHS1 ECSIT ECT2 EFHD2 EHD4 EIF2AK4 EIF2B3 EIF2B4 EIF2B5 EIF2S1 EIF2S2 EIF2S3 EIF3B EIF3G EIF3I EIF4A2 EIF4G1 EIF6 ELAC1 ELL ELMOD2 ELP4 ELP5 ELP6 EMC1 EMC10 EMC3 EMD ENAH ENOPH1 ENOSF1 EPB41 EPM2AIP1 EPRS1 EPS15 ERAP1 ERCC5 ERCC6L ERGIC1 ERGIC2 ERGIC3 ERO1A ERP29 ETF1 ETFB ETS1 ETV6 EVI2B EVI5L EXO1 EXOSC1 EXOSC2 EXOSC3 EXOSC4 EXOSC6 EXOSC7 EXOSC8 EXOSC9 EXTL3 FADS1 FAF2 FAHD1 FAM114A2 FAM117A FAM120A FAM169A FAM234A FAM241A FAM91A1 FBXL17 FBXW9 FDPS FDXR FEN1 FERMT3 FERRY3 FH FIBP FKBP1A FKBP2 FKBP4 FKBP5 FKBP7 FLII FLNA FLNC FNBP1 FNDC3A FNTB FOXK1 FOXRED1 FPGS FRA10AC1 FRMD4A FTO G6PD GAA GAB2 GADD45GIP1 GALE GALK2 GALT GAN GANAB GARS1 GART GATD1 GBP1 GBP5 GCLM GDAP1 GDI2 GFM1 GFM2 GGH GGT7 GHDC GIGYF2 GIMAP5 GIMAP6 GIMAP7 GIPC1 GLA GLCCI1 GLG1 GLRX GLS GLYR1 GMDS GMFG GMIP GMPR2 GNAO1 GNAQ GNG2 GNL1 GNPDA1 GOLGA2 GOLGA4 GOLGA5 GOLM2 GON4L GORAB GOT1 GPATCH1 GPD2 GPHN GPN3 GPS1 GPX4 GPX7 GRAMD4 GRB2 GRK2 GRK3 GRK5 GSDME GSR GSTM2 GTF2A2 GTF2B GTF3C5 GUSB GYS1 H1-5 HABP2 HACE1 HACL1 HARS1 HAUS4 HAUS7 HCCS HCFC1 HCLS1 HDAC1 HDAC10 HDAC2 HDAC4 HDAC6 HDGFL3 HELZ HEXA HEXB HIF1AN HIKESHI HINT1 HIP1R HIVEP3 HK1 HLA-A HLA-B HLA-C HLA-G HLCS HM13 HMG20B HMGA1 HMGCS1 HMGN5 HNRNPUL2 HOMER1 HP1BP3 HPS5 HSD17B10 HSD17B11 HSD17B4 HSD17B8 HSPA4 HVCN1 HYI HYOU1 ICAM3 IDH1 IDI1 IFI16 IFI35 IFIT5 IFITM1 IFT74 IFT81 IGF2R IGFBP2 IGLL1 IKBKB IKZF4 IL1RAP IL32 IL7R IMPA1 IMPDH1 INF2 ING2 INPP4B INPP5D INPPL1 INTS10 IRAK4 IRF2BP2 IRS1 ISOC1 IST1 ITGA1 ITGA4 ITGA5 ITGAL ITGB1BP1 ITPR1 IVNS1ABP JPH1 JPT1 JUND KAT2A KAT6A KDM2A KDM6A KEAP1 KHNYN KIDINS220 KIF2A KIF3A KIF3B KIF5B KIFAP3 KIFBP KLC2 KMT2A KMT2D KNL1 KPNA2 KPNA3 KPNA6 KRIT1 KTN1 LACTB2 LARS1 LAT LCK LCMT2 LCP1 LCP2 LDLR LEF1 LENG1 LGALS8 LGMN LIN28B LIPA LIX1L LMAN2L LMBRD1 LMNB1 LNPEP LONP1 LRBA LRCH4 LRIF1 LRRC1 LRRC20 LRRC38 LRRC57 LRRFIP1 LSAMP LSM11 LSM4 LSP1 LSS LTA4H LYSMD3 LZTS1 MACF1 MAD2L1 MAFK MAGED2 MAN1A1 MANF MAP1A MAP2K7 MAP4K4 MAP7D3 MAPK3 MAPK8 MAPKAPK3 MARS1 MASTL MAT2A MATR3 MBP MBTD1 MCM2 MCM5 MCM7 MDC1 MDH2 ME2 MED21 MED24 MEPCE MESD METAP2 METTL3 MFSD6 MGA MGMT MIA2 MIA3 MICAL3 MICALL1 MICOS13 MIER3 MIS18A MKI67 MKRN3 MLEC MLLT3 MMAB MMP24OS MNT MOB1B MOCS2 MOGS MOV10 MPHOSPH6 MPP1 MPRIP MPZL1 MRPL45 MRPS10 MRRF MRTFA MSH2 MSH6 MSL3 MSTO1 MTA2 MTHFD1 MTHFD1L MTHFD2 MTHFR MTIF2 MTMR14 MTREX MVB12A MVB12B MVD MX2 MYCBP2 MYDGF MYEF2 MYH10 MYO1B MYO1G MZB1 NAA25 NAE1 NAGA NAP1L4 NAPG NARS1 NAT1 NBEA NBR1 NCAPD3 NCAPG2 NCAPH2 NCBP3 NCOA1 NCOA6 NCOR1 NCOR2 NDE1 NDFIP1 NDUFA13 NDUFAF1 NDUFAF2 NDUFAF4 NDUFB3 NDUFC2 NDUFV3 NECAP2 NEDD1 NEK7 NELFA NEMP1 NET1 NFIC NFKB1 NFKB2 NFKBIA NFKBIB NGRN NHEJ1 NHERF1 NHP2 NKAP NLE1 NLN NME1 NMI NMRAL1 NOL8 NOMO1 NOTCH1 NPTN NR3C1 NRBF2 NRBP1 NSF NSMCE1 NSMCE2 NSMCE3 NSMCE4A NTMT1 NUB1 NUBP1 NUDCD2 NUDT19 NUDT21 NUDT5 NUDT8 NUP107 NUP155 NUP37 NUP88 NXF1 NXNL1 OAS2 OBSL1 ODR4 OGA OGDH OSM OSTF1 OTUB1 OTUD6B OXSR1 P4HTM PA2G4 PABIR1 PABIR2 PACSIN2 PAFAH1B1 PAFAH2 PAIP1 PALB2 PALM2AKAP2 PANK1 PAPSS1 PARD3 PARP9 PAXX PBK PC PCBD1 PCBD2 PCCA PCM1 PCYOX1 PCYT1A PCYT2 PDCL3 PDE6D PDHB PDHX PDIA3 PDIA4 PDIA6 PDK3 PDLIM5 PDP1 PDPR PDXDC1 PECAM1 PELI2 PEPD PEX5L PFKM PFN2 PGD PGGT1B PGM1 PGM2L1 PGM3 PHAX PHF10 PHF2 PHGDH PHKA2 PHYKPL PIAS2 PIGBOS1 PIGK PIK3C2B PIK3C3 PIK3CD PIK3CG PIK3R1 PIK3R4 PIP4K2A PIP4K2C PITPNA PITPNC1 PITRM1 PKM PKN1 PLBD2 PLCB1 PLCB2 PLEKHD1 PLIN3 PLPBP PM20D2 PNMA2 PNP PNPO PODXL POFUT1 POGLUT1 POGLUT3 POLD4 POLDIP3 POLL POLR3G POMK POR POU2F1 PPA2 PPFIBP1 PPIB PPID PPIH PPIP5K2 PPM1F PPP1R7 PPP3CA PPP3CC PPP4R2 PPT1 PPWD1 PRDX1 PRDX2 PRDX5 PREB PREP PRKAA1 PRKACB PRKAR1A PRKAR2B PRKCQ PRMT6 PRNP PRPF40B PRPS1 PRPS2 PRXL2A PSD4 PSIP1 PSMB10 PSMB6 PSMB7 PSMD1 PSMD12 PSMD9 PSME1 PSME2 PSPH PTBP2 PTCD3 PTGES2 PTK2B PTMS PTPN7 PTPN9 PTPRC PUDP PUM1 PXN PXYLP1 PYCARD PYGB PYM1 QARS1 QNG1 QSOX2 R3HDM4 RAB10 RAB11FIP1 RAB18 RAB1A RAB3D RAB4B RAB6A RABGAP1 RABGAP1L RABL3 RAC3 RAD17 RAD50 RAG1 RALGAPB RAN RANBP2 RANGAP1 RAP2A RAPGEF6 RARS1 RASA1 RASA2 RASA3 RASAL3 RASSF2 RBKS RBM22 RBM27 RBMX2 RCC2 RCN1 RDH10 RDX REEP5 REPIN1 REPS1 RER1 RERE REXO2 RFC1 RFC5 RGPD1 RGS19 RGS3 RIPOR2 RMDN1 RMI1 RNASET2 RNF113A RNF149 RNF167 RNF168 RNF170 RNF185 RNMT RNPEP RORB RPL26L1 RPL8 RPN1 RPRD2 RPS29 RPS6KA1 RPS6KB2 RPUSD3 RRAS2 RTCA RTCB RTF1 RTN3 RTRAF RUFY1 RUFY3 RUNX3 S100A11 SAFB2 SAMD9L SARS1 SASS6 SATB1 SBDS SCAI SCAMP1 SCAMP3 SCARB2 SCCPDH SCP2 SCPEP1 SCRIB SCYL3 SDAD1 SDCBP SDF4 SDHAF4 SEC11C SEC14L2 SEC16A SEC23IP SEC24A SEC63 SEL1L SELENOF SELENOH SELENOS SEPTIN8 SERPINB1 SERPINB2 SERPINB8 SERPINH1 SET SETD2 SETD7 SETDB1 SFT2D3 SFXN1 SGTB SH2D1A SH3BP1 SH3BP5 SH3KBP1 SHMT2 SIL1 SINHCAF SIPA1 SKA1 SLBP SLC25A10 SLC25A12 SLC25A20 SLC25A22 SLC25A46 SLC29A1 SLC30A7 SLC39A7 SLC4A4 SLC7A5 SLFN5 SLU7 SMAP2 SMC5 SMC6 SMIM8 SMURF2 SMYD3 SNAPC4 SND1 SNRNP27 SNRPF SNUPN SNX12 SNX15 SNX18 SNX2 SNX20 SNX27 SNX6 SOCS2 SORD SORL1 SORT1 SOS1 SP2 SPAG9 SPC24 SPCS3 SPDL1 SPG7 SPIN4 SPN SPOUT1 SPTAN1 SPTBN1 SRFBP1 SRM SRP14 SRP68 SRPK2 SRPRA SRPRB SRR SRRM1 SRRM2 SRSF9 SSNA1 SSR4 STARD3 STARD3NL STAU2 STIP1 STK26 STK3 STK35 STRN3 STRN4 STX12 STX16 STX17 STX2 STX3 STYX SUCLA2 SUPT6H SURF1 SVIP SYAP1 SYMPK SYNGR1 SYNGR2 SYNJ2BP TAF7 TAOK1 TAP1 TAP2 TAPBP TARBP1 TARS1 TATDN2 TAX1BP3 TBC1D10A TBC1D10B TBC1D13 TBC1D9B TBCB TBL1XR1 TBL1Y TCEAL3 TCF7 TDP2 TDRD3 TFAM TFRC TGS1 THEMIS THG1L THNSL1 THUMPD1 THYN1 TIMM44 TIPE2 TKFC TKT TLE3 TLE5 TLX3 TMED1 TMED10 TMED2 TMED4 TMED5 TMED9 TMEM115 TMEM65 TMEM70 TMEM87A TMUB2 TMX1 TNFAIP3 TNFRSF8 TNIP1 TNRC6B TOLLIP TOM1 TOM1L2 TOP3A TOPBP1 TPP1 TPRN TRAF2 TRAPPC8 TRERF1 TRIM21 TRIM24 TRIM65 TRIP10 TRIP11 TRMT13 TRMT5 TRMT6 TRNT1 TSEN2 TSG101 TSHZ3 TSLIG3B TSN TTC19 TTC39C TTC9C TUBA4A TUBB4B TUFM TUSC2 TUT4 TWF2 TXN TXNRD1 UAP1 UBA3 UBA5 UBA6 UBA7 UBAC1 UBASH3B UBE2E1 UBE2E2 UBE2J1 UBE2Q1 UBE2R2 UBE4B UBFD1 UBLCP1 UBQLN1 UBQLN2 UBR7 UFC1 UFM1 UFSP2 UGGT1 UNC45A UQCC1 URB2 URM1 UROS USO1 USP10 USP11 USP13 USP15 USP28 USP40 USP8 UTP14C UXS1 VAMP2 VAPA VAT1 VAV3 VCL VCP VIM VLDLR VPS13C VPS16 VPS26C VPS28 VPS36 VPS37B VPS41 VPS45 VPS50 VSIR VTA1 WARS1 WARS2 WBP11 WBP4 WDR1 WDR4 WDR44 WDR45 WDR5 WDR59 WRNIP1 WWP2 XIAP XPO7 XPOT XRCC4 XRCC5 XRCC6 XRN1 YARS1 YBX3 YDJC YIPF5 YJU2 YJU2B YKT6 YTHDC2 YTHDF1 YWHAG YWHAH ZBED1 ZBTB21 ZC3HAV1L ZC3HC1 ZC4H2 ZCCHC7 ZEB1 ZFP1 ZGPAT ZHX2 ZKSCAN1 ZKSCAN8 ZMIZ2 ZMYND8 ZNF124 ZNF318 ZNF346 ZNF438 ZNF451 ZNF462 ZNF512 ZNF598 ZNF609 ZNF668 ZNF688 ZNF800 ZNF830 ZZEF1
